Paper: PMC9109250
Source: Rummagene, which extracts columns of genes from supplementary tables. Genes are given as human symbols even where the study used another organism, and not in the table's order.

Column: Table7.XLSX-Sheet1-risky_component
Caption: Click here for additional data file
Genes (40): MED8 CENPN YKT6 DDX20 TRAPPC3 FSAF1 RBM17 CDC37 CDC123 SNAPC2 CHAF1A SMC4 CRCP WEE1 POLR2L DCTN2 GAPDH LSM5 RBBP4 COPE POLE2 UBE2I SDAD1 HSPA5 CDCA8 POLR2H SF3A3 POLD3 POLR3H SSU72 KIF11 EIF2S2 RPP40 SNRPB2 RRM1 GINS2 EIF6 RPA3 RAE1 AURKA

Column: Table7.XLSX-Sheet1-protective_component
Caption: Click here for additional data file
Genes (7): EEF2 RPS13 RPL7 RPS6 RPP30 RPS25 POLR2F

Column: Table4.XLSX-uniCox-gene; Table5.XLSX-importance_result-gene
Caption: Click here for additional data file
Genes (265): CENPK KIF18A GPN3 CDC20 TUBB SPCS3 GEMIN5 MRTO4 HNRNPL CENPN UBA1 DDX20 SEC61A1 NAPA HSPA5 COPZ1 RBM17 UTP20 DNAJC8 SMC2 RFC2 ATR BRIX1 POLR2E RCC1 RUVBL1 SNRPB TRMT112 ZNF207 AURKA GAPDH PSMB4 NUP93 ATP6V0B DDX49 TXN SPC24 HAUS3 TOMM40 POLD3 PRPF38B ANKLE2 NCAPG TICRR POLR3H RPL6 SSU72 DCTN2 GPN2 CDC27 ETF1 ATP6V1F NEDD1 NAA50 EIF2B3 TONSL RPP30 RFC3 RPL7 MTBP MCM5 POLR2H PREB RNPC3 POLA2 SYS1 CRCP PSMD14 RPL15 ACTR2 RPL3 LRR1 CNOT3 GINS2 NDC80 POLR3C TAF6 THOC3 UPF2 RPS6 RPA1 CDK7 INCENP POLE2 PHB1 GINS1 POLR2C CHAF1A PLK1 TRAPPC5 MAD2L1 COPS6 CHEK1 WDR77 RAE1 NUP85 RPS24 DHX15 EIF2S2 COPB2 POLR2I DTL HEATR1 CDCA8 INTS9 MCM4 HAUS1 NUP160 PMPCB CCT6A MCM6 TIMELESS ANAPC4 PSMA7 CDC73 TOP1 SNRPD2 CRNKL1 YKT6 CENPW UTP15 RPP40 TTC27 PSMA4 COPB1 EIF3I LSM4 PSMB2 DHX8 BIRC5 CCNA2 NUP205 RPL31 CDC6 HSPE1 CDC45 RRM1 TRRAP RAN WEE1 POLR1A PSMD2 CCT2 RBBP5 PSMD8 CLP1 XPO1 SF3A3 SNRPB2 MED8 TOP2A CSE1L PSMC4 SRSF7 NCBP1 MCM3 RPS13 MED14 THOC2 COPA DONSON RPS3 WDR46 RUVBL2 CDC7 RBBP4 ANAPC1 KIF23 RPS23 ARPC3 NPLOC4 ESPL1 WDHD1 CDT1 PSMD6 PSMG3 RPL37 SMC4 WDR3 POLR2L SNAPC2 SUPT6H DHDDS DDX56 POLD1 ORC1 SPDL1 PSMD11 HAUS5 NOP16 LSG1 TXNL4B INTS3 TIPIN PRPF31 HAUS8 NIP7 TRAPPC3 TUBA1B PSMB3 LSM5 RPL21 CHAF1B SNAPC5 RRM2 GINS4 PCNA PDRG1 DHX37 SRSF1 PRC1 CHMP2A MAK16 RPAP2 AURKB UBE2I CDC37 MED31 SLC39A7 CDC123 USP39 ORC6 SNAPC1 RPA3 RBM39 RACGAP1 U2AF2 EIF6 BUD31 SAP18 CACTIN ACTL6A COPE GPN1 RPL4 FSAF1 POLE RPS25 RPS12 HYOU1 INTS8 RFC5 TOP3A DPAGT1 SAE1 INTS1 NUF2 MCM2 POLR2F CPSF4 CDK1 SDAD1 PSMA5 NOP2 SEC61G GTF2E2 KIF11 RPA2 EEF2 GTF2B CDC42 ALG2 TRAPPC8 PSMD12 ANAPC10

Column: Table3.XLSX-CRISPR_screening-AARS1
Caption: Click here for additional data file
Genes (727): POLR2E COPS5 CDC73 LCE5A RBM22 SARS1 RPS27A RPL3 NUP133 DAD1 DNAJC17 NAA50 HNRNPK DDX18 U2SURP RPP14 BANF1 RPL32 SF3B2 EIF3A POLR2C DBR1 ARIH1 ALG2 PSMD14 UTP15 MED8 TONSL SRSF3 SRSF1 CDC45 MTREX AK6 DDX20 NSL1 MMS22L NUP88 CDC6 EIF4A1 RRM1 PSMG3 SNRNP35 SLU7 IARS1 DIMT1 NPLOC4 SPC24 SUPT5H ATP2A2 RPL14 PSMB2 LSM5 DCTN5 RPS6 DMAP1 DUT PWP2 LRR1 WDR77 SNRNP70 RPS8 NOL6 SF3B4 RNPC3 LUC7L3 CCNK EXOSC2 LSM4 SPCS2 POLR2D SMG1 RPS2 CDC5L H2BC11 PPP1R11 LSM7 MEPCE DHX16 EIF2B2 BYSL SYMPK SEC61G CDT1 MTBP PSMA7 SNAPC1 NCBP1 CENPW CACTIN CENATAC POP5 CCT4 CCT6A CENPN SMC4 EIF6 RPS16 ATP6V1E1 RIOK2 SDAD1 RTF2 TARS1 SMC2 RNGTT FNTA H3C13 ERH ZBTB35 TNPO3 RPL37 POLR3F CPSF4 RABGGTB RUVBL2 CDC16 CLP1 DCTN2 TXNL4A EIF2S3 TBP GINS2 CCT5 TIPIN WDR12 MED22 PSMD6 ISY1 KAT8 PRELID1 CDC20 ANKLE2 PPP1R12A RRP12 HAUS1 SNRNP200 INTS9 RBM39 SPDL1 TRAPPC5 POLR3C ATP6V1G1 UBE2I TAF1C CDC23 ARMC7 RPS29 MZT1 RPL6 CDK9 EXOSC6 RPL26 RPL7 FCF1 SCFD1 ORC1 CDC123 LSG1 SMU1 SMR3B TAF6 XPO1 SNW1 CCNA2 CARS1 ESS2 QARS1 SDE2 UTP20 BUB3 NEDD1 PPAN RPP21 COPA SRSF2 YARS1 ATP6V0B TSR2 PAK1IP1 VPS25 PRPF38A RBM25 HSPD1 PSMD3 AATF RPS20 SS18L2 EWSR1 SF3B3 HARS1 MED20 RUVBL1 EXOSC4 RPS18 EIF3E GTF2A2 ZMAT2 AURKB MCM7 WDR33 NUDT21 ATP6V0C CPSF3 ABCE1 ISCU THOC5 POLR2G PHB2 TCP1 TRRAP YAE1 DDX51 UTP23 LSM3 NAPA PSMA2 ISG20L2 DYNC1I2 TOPBP1 POLD1 RPL11 ESPL1 H2AC15 CCT8 ANAPC4 BIRC5 GINS1 SAP18 COPZ1 ELOC LTO1 RPP30 SGO1 RPL13A GEMIN5 NUP85 NPM1 RPS7 SYS1 INCENP SKP1 LSM8 MDN1 EEF1A1 NOB1 DYNC1H1 COPS6 CPSF2 INTS4 LSM2 DDX54 PRPF38B MCM3 DARS1 POLR2L KIN HNRNPC PHF5A MED6 PSMC6 WDR43 RPL12 SLC39A7 RPL13 SRP54 RPS4X PMF1 RPS13 SNRPD2 EIF4E RPS3 NUS1 GRPEL1 TIGD1 FAU SNRPD1 RPS5 RFC2 PSMD4 TICRR UTP4 RPS23 BRIX1 DNAJC8 PABPN1 HYOU1 MED30 WEE1 PSMB1 PSMC5 ARCN1 INTS11 RPLP0 POLE DHX15 EIF2B3 PAFAH1B1 RPL19 ACTR2 EFTUD2 SMC1A RBM14 WDR46 FBL NUP160 CLNS1A CHERP KIF23 POLR2F COPE PRPF6 RPL27A EFL1 UBL5 USPL1 USP5 OTOP1 EXOSC7 NUP93 STX5 POLE2 RPL37A TBCD DHX8 ETF1 RBBP5 PRELID3B SNAPC2 RBM17 RPL38 PSMA1 PSMB4 WDR55 HSPA5 SF3B1 EEF1G PHAX NSF IPO7 DPAGT1 CDC7 MASTL IMP4 RRS1 RBX1 TIMELESS NDC80 H2BC6 POLR1B HAUS6 GPN1 SF3B5 PRPF31 PREB ECD CIAO2B PSMG4 RACGAP1 PCID2 AHCTF1 SNAPC3 INTS8 VARS1 PLK1 USP39 MED4 UBA2 ANAPC1 BUD31 PRPF19 TRAPPC3 XRCC5 PRIM1 ILF2 RANGAP1 RPL27 EIF2B4 RPL24 EEF2KMT SNRPF NUTF2 SNRPB2 DHDDS PCNA NUF2 BRF1 RBMX EIF2B5 CLTC SRCAP POLR1C EIF3B TRAPPC4 TUBA1B RCL1 CENPK HSPA9 SUPT6H PHB1 POLR1F SF3A2 XAB2 DYNLRB1 TRMT112 CRCP MED17 CHMP6 RPAP1 MCM5 RPAP2 GNL3L YKT6 RPP40 UPF2 EIF3I SBDS UBA52 CRNKL1 PSMD2 NARS1 RPL4 CPSF1 WDHD1 GPN3 HEATR1 PRMT5 RAE1 FARSA COPB1 RPSA DDX56 XRCC6 POLD3 SEC13 RPL36 SNAPC4 NOP56 RBM8A BOP1 NAT10 RFC5 MAD2L1 SNAPC5 CTDP1 MARS1 PSMC4 ERCC3 AQR SSRP1 CCNH WDR70 RAD21 EIF1AD ATP6V1A RPL18 RACK1 RPS15 FTSJ3 TOP2A VPS28 NUP205 GTF3C2 POLA2 TXN UBA1 CHMP2A RSL1D1 LSM6 SPOUT1 POLR2I NOP2 GTF2E1 ZPR1 GTF2B GARS1 RPL10A H2BC4 MED11 U2AF2 PSMD7 PDCD11 RCC1 SF3A3 WDR75 KARS1 SNRPA1 FSAF1 PSMD1 NCBP2 YJU2 RPS21 ELOB MCM6 PES1 PSMD11 SAP30BP PRC1 KIF11 LYRM4 H2BC5 MAT2A DDX49 ALG11 EIF4A3 NIFK PFDN2 RPL31 HAUS3 SRSF7 RPL35 ZNF207 EEF2 PSMB5 LONP1 DDX10 BANP PSMA4 RPL35A DHX33 RNPS1 MCM2 ATR CIAO3 PFDN6 POLR2H CDK7 PSMA6 RPS11 RPS9 NVL MCM4 POLR3B CKAP5 ZMAT5 ACTR10 NLE1 ARPC3 POLR1A WDR74 DONSON RBBP4 RPA2 SNRPB ATP6V1B2 EPRS1 HNRNPL WARS1 TUBGCP5 PRPF8 PAM16 PSMB7 URI1 HMGCS1 POLD2 SMC3 POLR3A CHAF1A SAE1 CHEK1 NXF1 KRR1 NHP2 RABGGTA SSU72 GTPBP4 SNU13 SUPT16H TOP3A SPCS3 RPA1 TUBGCP4 PSMD12 SNRNP25 FIP1L1 NOP16 INTS3 DHX37 RRN3 NMD3 BRF2 ANAPC2 NEDD8 PSMA3 ABCF1 NCAPG ORC6 TUT1 ATP6V1F ANAPC5 INTS2 MED14 EIF2S2 CDCA8 DDX46 TUBB SART3 DDX55 CFAP298 SF3B6 RPL23 TRAPPC8 GAPDH WDR5 PDRG1 SFPQ GGTLC2 TANGO6 RFC3 IK EIF3F MAK16 H2BC15 DTL RPS15A CHAF1B DDX24 EIF2S1 TXNL4B DDX41 CDK1 NFS1 NUP214 EIF5 MFAP1 ARL2 CCT2 PSMA5 NSA2 PMPCB DDX59 ANAPC11 RPA3 LARS1 RPS12 UFD1 CSE1L RPLP1 RPL21 TTC27 ANAPC10 CHMP4B KRT8 COPB2 HINFP CDC27 PUF60 RPL30 PPWD1 TRAPPC11 GPN2 RPS24 ZNHIT2 KIF18A RPL23A HSPE1 SF3A1 WDR3 SRP9 KPNB1 UBTF CCT7 SBNO1 MED28 NIP7 SRBD1 HAUS5 BUD23 GINS4 SOD1 SF1 RPS19 CTCF FARSB POLR3K POLR2B EXOSC5 SNRNP27 RRM2 PSMB3 VIRMA HCFC1 CDC37 PSMC3 RPS10 NRF1 RNMT EIF3D IMP3 AURKA SEC61A1 VCP MPHOSPH10 DDB1 TUBGCP3 RPL8 RPL15 TOP1 TIMM10 USP36 MED31 THOC2 PPIL2 GTF2E2 RPL18A SPC25 CDC42 INTS1 RPLP2 CCT3 HAUS8 THOC3 POLR3H CNOT3 DDX47 HAUS4 CWC22 WDR82 RAN ACTL6A CIAO1 RPS25 RPL5 TPT1 MRTO4 PSMD8 GPS1 TOMM40 H2AC16

Column: Table3.XLSX-overlapped_genes-RPL23A
Caption: Click here for additional data file
Genes (661): POLR3H CTDP1 PSMA4 RPA1 RFC2 POLD3 URI1 BUD31 UBE2I BANF1 CPSF2 CWC22 NUF2 MED31 POLR2E RPP40 XPO1 CCT8 TOP3A MED6 SSRP1 RPS15 RPL35A SF3B5 ANAPC1 RPL38 NSF RPL30 PRPF19 CCT4 POLR3B WDR82 PHB2 NSA2 LSM5 CLTC RPS9 FCF1 NOP16 SMC4 XRCC6 RPL5 SNRNP70 ANAPC10 MCM2 BUB3 HSPA5 KRR1 RPS16 PPAN NUP160 RPL27 MCM6 SNRNP35 BRF1 ATP6V1E1 PSMD12 RPS10 ANAPC11 TXNL4B TRAPPC5 PSMB3 TRAPPC3 ARCN1 RPL12 TCP1 PSMB1 CNOT3 GINS2 PSMD11 BRIX1 SRSF1 NAPA CHAF1B GTF2E1 RPL11 SRSF7 POLR2H CPSF1 PDRG1 UTP20 LONP1 MCM4 RPS8 NEDD1 UBA52 RPL26 NOP56 CCT6A POLR2C U2AF2 MED30 CLP1 TOP1 SNAPC4 SUPT6H INTS2 PSMD2 ANAPC2 SF3B3 SBDS ATP6V1B2 SMG1 SCFD1 SRCAP CDK9 POLR2G SNRNP200 PLK1 ARL2 POP5 EIF3I EIF2B5 TRAPPC4 TTC27 SPC24 POLR2F PPP1R12A ARMC7 STX5 GPN1 DDX18 PRPF31 MZT1 PSMD14 YKT6 HEATR1 RPS11 TIGD1 SPDL1 CLNS1A RPL18A RPP30 COPB2 CRNKL1 WDR74 DHX37 KIF18A SDE2 CHMP2A COPZ1 SF1 CDC37 BANP RPL13 ISY1 RPL19 PES1 CENPN NUTF2 EIF4A1 EEF1A1 DMAP1 SNRNP27 PSMD6 GTF2A2 RRS1 COPB1 DDX51 PABPN1 CRCP SF3B1 RAN RPS5 POLR1C NOP2 SNRNP25 TICRR PRMT5 UBA1 MCM5 RPAP1 RNGTT NCBP1 ECD RPA3 RPS4X POLD2 DDX56 PRPF38B RBMX CKAP5 HSPE1 ANAPC5 SNAPC1 RABGGTB EIF2S2 RBX1 RPL21 PSMC5 EXOSC6 RAE1 CPSF3 RNPS1 RCL1 SMC3 EWSR1 ATP6V0B PPIL2 TUBA1B RPL4 LSM4 RBM39 AURKA PSMA6 TAF1C THOC3 PRELID1 TUBGCP5 PPP1R11 PSMB5 EIF4A3 SRP54 POLR1A RRM1 CENPW RBM14 SKP1 POLE WDR77 INTS9 RPS13 POLR2B RPL15 THOC5 EXOSC2 MED20 DDX24 SAE1 DHX8 RACGAP1 PSMD4 DDX54 DTL HAUS5 RPS29 NPLOC4 ISCU SEC61A1 AURKB SAP18 LSM6 UPF2 CDC6 NFS1 KPNB1 WEE1 CCT5 NCBP2 TUT1 SYS1 HAUS3 DNAJC8 MED17 DUT EIF3D RPP21 WDR33 CCT3 CENPK DDX20 TOPBP1 PFDN2 CDC123 ZMAT5 NUP88 SOD1 SNW1 AHCTF1 DPAGT1 PSMG3 POLR3F GNL3L SEC61G MTBP ACTR10 PAM16 GPS1 NMD3 PCNA RPS21 IK VCP DONSON RPL31 SUPT16H ARIH1 USP39 RNPC3 RPS20 RPL32 RBM17 EIF3B RPL36 RCC1 MAT2A SF3B4 DHX15 MCM3 PSMC3 MAK16 VPS28 RPS7 CTCF TNPO3 POLR3A NUP205 PPWD1 COPS5 DAD1 MED11 CCNK NUDT21 TRMT112 PDCD11 CCT2 TUBGCP3 WDR55 NEDD8 RPL37A CDC23 SNRPD2 MRTO4 SMU1 ORC1 HNRNPK ALG2 POLR3C PREB CDC20 TONSL SPCS2 CDK1 NPM1 TRRAP RAD21 FIP1L1 EIF2B2 GRPEL1 MCM7 PRPF6 PSMC4 LUC7L3 CDC42 DDX47 RABGGTA DHX33 RPL14 LSM2 MED4 RPL23 INTS3 RRM2 GPN2 RFC5 ACTR2 UBL5 ISG20L2 POLR1B PHB1 FSAF1 ERH ERCC3 RPLP2 IMP3 EIF6 ANAPC4 RPL37 NUP214 GTF3C2 EIF4E RPS3 RSL1D1 NLE1 WDHD1 CDC27 ZBTB35 DDX59 NCAPG NHP2 PRPF38A SF3B2 SFPQ SF3A1 TIMM10 PAFAH1B1 INTS4 PSMD3 EIF3E NUP93 SRSF3 SNRPD1 EEF2 CHERP VPS25 TRAPPC8 TSR2 RPLP0 DDX46 WDR75 SF3A3 CDC16 RPL7 HNRNPL DYNC1H1 NOL6 EIF2B4 BYSL EXOSC4 EIF3F CDC5L ALG11 RPL3 MPHOSPH10 LSG1 RPL24 DDX55 NDC80 NAT10 CHMP4B DHDDS GPN3 CCNH XRCC5 CHAF1A THOC2 ATP6V1A ZNHIT2 HAUS1 PUF60 SSU72 ATP6V0C RPS24 PSMD1 SUPT5H CDT1 RPSA RUVBL2 MEPCE PSMA3 CDCA8 ZNF207 ATP6V1G1 SRSF2 BIRC5 SLC39A7 ESPL1 INTS8 FARSB DDX10 CCNA2 USPL1 SNRPB2 NVL RPS15A BOP1 POLR2I HINFP RIOK2 PRIM1 DCTN2 SF3A2 RPL18 RPL35 CHEK1 RPS2 SRBD1 SLU7 RPS18 RPS6 RPAP2 SBNO1 KIF23 PSMB2 GEMIN5 MED14 RFC3 CPSF4 GTF2B WDR46 CDK7 NSL1 DIMT1 CDC7 PCID2 AATF RPS25 ACTL6A MFAP1 SNAPC3 HNRNPC DDX41 PAK1IP1 ATR UTP23 NXF1 RBM8A TUBB USP5 MASTL LYRM4 RBM22 HMGCS1 TANGO6 POLR2D EFTUD2 SS18L2 CHMP6 CSE1L SDAD1 HSPA9 HCFC1 ARPC3 POLE2 FAU POLD1 PSMD8 KAT8 ABCE1 EIF2S3 SAP30BP FARSA CDC73 PFDN6 PRPF8 NUP133 ABCF1 CDC45 SNRPA1 INCENP ZMAT2 FNTA HSPD1 EIF2S1 EIF5 MAD2L1 RPL10A USP36 WDR43 LSM3 IPO7 MED8 TRAPPC11 AQR PSMD7 SYMPK PHF5A IMP4 GINS1 SNAPC2 SNRPB RPL27A ATP6V1F TOMM40 PSMA5 EIF3A EIF1AD RPS19 SNRPF SMC2 TUBGCP4 DYNC1I2 PSMA7 SART3 HAUS8 RNMT TXNL4A RRP12 RBBP4 EIF2B3 FTSJ3 NIP7 POLR2L DDB1 RPL13A SMC1A TIPIN POLA2 ORC6 FBL PMPCB RPS27A TIMELESS SPCS3 RPL6 HYOU1 DBR1 NUS1 NRF1 TOP2A DYNLRB1 HAUS6 U2SURP TPT1 PSMB4 GINS4 TAF6 WDR12 UTP15 NAA50 SPC25 DNAJC17 RRN3 LRR1 GAPDH RPA2 UBA2 RPS23 MED22 EXOSC5 TBCD SEC13 RPL8 TBP MDN1 PSMG4 PHAX POLR3K KIN EXOSC7 UBTF NUP85 PRC1 CIAO1 RPS12 CCT7 WDR3 COPE GTPBP4 LSM7 RBBP5 RPLP1 ETF1 INTS1 BRF2 ILF2 DDX49 DHX16 RANGAP1 CACTIN HAUS4 WDR70 COPA PSMB7 COPS6 TXN SNAPC5 ANKLE2 XAB2 WDR5 GTF2E2 ATP2A2 DCTN5 NOB1 RBM25 PSMC6 KIF11 MED28 RUVBL1 PMF1 SRP9
